Gene lists read by software from the paper's tables and supplementary files (Rummagene). Names were converted to human gene symbols, whatever the organism studied; row order is not kept.

Genes (11): AGER, ADAM10, CD3E, ANXA1, ADA, CCL2, ABL1, ARG1, APBB1IP, ALCAM, HFE
Column: sj-xlsx-2-mso-10.1177_2055217320978511.xlsx-Supp_Table_S1-Unnamed_2
Caption: sj-xlsx-2-mso-10.1177_2055217320978511 - Supplemental material for CD8+ T cell gene expression analysis identifies differentially expressed genes between multiple sclerosis patients and healthy controls  Click here for additional data file

Genes (13): HAVCR2, AIRE, CD3G, ATP7A, AGER, ADAM17, B2M, APBB1IP, ADA, ADAM8, CCR2, ICAM1, AKT1
Column: sj-xlsx-2-mso-10.1177_2055217320978511.xlsx-Supp_Table_S1-Unnamed_3

Genes (17): RFTN1, HLA-DMB, ATP7A, AIF1, ARG1, BATF, BCAR1, DOCK2, ADAM8, ADAM17, CD247, BAX, CCR2, AKT1, CCL21, CD99L2, CD1A
Column: sj-xlsx-2-mso-10.1177_2055217320978511.xlsx-Supp_Table_S1-Unnamed_4

Genes (17): CD3D, CD55, CRK, ICAM1, CD1B, ADAM8, ANXA1, BCL2, B2M, ARG2, BATF, TREX1, AIF1, EPS8L1, BCL3, CCL26, BCL10
Column: sj-xlsx-2-mso-10.1177_2055217320978511.xlsx-Supp_Table_S1-Unnamed_5

Genes (17): BAK1, AIRE, CD3E, CCL3, CRKL, BRAF, WAS, ADORA2A, ARG1, BCL3, BCL2L11, BTN3A2, ITGAL, CD1C, CLC, BCL6, FYN
Column: sj-xlsx-2-mso-10.1177_2055217320978511.xlsx-Supp_Table_S1-Unnamed_6

Genes (17): CCL5, CD3G, APOD, BCL6, HLA-E, DENND1B, BAX, LGALS3, FADD, BTN3A3, AGER, ANXA1, ARG2, CD1D, CCL19, BTK, CACNA1F
Column: sj-xlsx-2-mso-10.1177_2055217320978511.xlsx-Supp_Table_S1-Unnamed_7

Genes (16): CCL19, BAX, AP3B1, CD1E, AIF1, BTN1A1, DLG1, CCR2, CASP3, LGALS9, ICAM1, CD4, BCL10, LCK, APP, CD46
Column: sj-xlsx-2-mso-10.1177_2055217320978511.xlsx-Supp_Table_S1-Unnamed_8

Genes (16): CCNB2, BLM, CD1C, RIPK3, CD6, CXCL10, FOXP3, BTN2A1, AP3D1, LILRB1, AIRE, BCL2L11, CEACAM1, GPR15LG, CD1A, CD80
Column: sj-xlsx-2-mso-10.1177_2055217320978511.xlsx-Supp_Table_S1-Unnamed_9

Genes (14): CD1B, BLM, CORO1A, BMP4, CD46, CD86, CXCL11, CD8A, BTN2A2, FZD5, CTSC, AKT1, ATG5, CCL2
Column: sj-xlsx-2-mso-10.1177_2055217320978511.xlsx-Supp_Table_S1-Unnamed_10

Genes (13): DNAJA3, BTN2A2, CLEC4D, CCL20, GATA3, ANXA1, CD1C, CD8B, CXCL13, BMP4, ATP7A, CTSH, CD80
Column: sj-xlsx-2-mso-10.1177_2055217320978511.xlsx-Supp_Table_S1-Unnamed_11

Genes (13): EMP2, B2M, AP3B1, CXCL16, CD86, CEACAM1, FADD, BTN3A1, CD1D, CLEC4E, CCL21, CCL5, HFE
Column: sj-xlsx-2-mso-10.1177_2055217320978511.xlsx-Supp_Table_S1-Unnamed_12

Genes (14): FOXN1, EOMES, FADD, CXCR3, CEACAM1, CARD11, CD1E, CCL26, HLA-F, AP3D1, CD27, PTPN6, BAD, BTN3A2
Column: sj-xlsx-2-mso-10.1177_2055217320978511.xlsx-Supp_Table_S1-Unnamed_13

Genes (14): FOXP3, CD274, BATF, CYRIB, CLEC4D, BTN3A3, IFNA2, DEFA1, APBB1IP, CCL3, CD46, CASP3, FCER1G, SKAP1
Column: sj-xlsx-2-mso-10.1177_2055217320978511.xlsx-Supp_Table_S1-Unnamed_14

Genes (13): STOML2, CCL5, FOXP1, CLEC4E, CD55, IFNB1, GPAM, CCDC88B, DEFA1B, ARG1, CLC, FCGR2B, BCL11B
Column: sj-xlsx-2-mso-10.1177_2055217320978511.xlsx-Supp_Table_S1-Unnamed_15

Genes (14): CCR2, GPR183, BTNL2, DFFA, EIF2AK4, ARG2, BCL2, CD8A, GPR174, GZMM, CCL19, FOXP3, SYK, IL12B
Column: sj-xlsx-2-mso-10.1177_2055217320978511.xlsx-Supp_Table_S1-Unnamed_16

Genes (14): EOMES, TRAT1, CCR6, GATA3, HLA-A, IL2, CEACAM1, CCL5, OXSR1, BCL3, BTNL3, IL18, ATG5, DNAJA3
Column: sj-xlsx-2-mso-10.1177_2055217320978511.xlsx-Supp_Table_S1-Unnamed_17

Genes (14): PIK3CD, CD200, CLC, IL2RA, F2RL1, CCND3, HLA-B, BTNL8, GPR183, DOCK8, IL18R1, BCL6, ATP7A, ZAP70
Column: sj-xlsx-2-mso-10.1177_2055217320978511.xlsx-Supp_Table_S1-Unnamed_18

Genes (13): HLX, PIK3CG, EFNA1, CCR2, CLEC4G, AZI2, HLA-C, BLM, FCER1G, CD200R1, JAK3, IL18RAP, BTNL9
Column: sj-xlsx-2-mso-10.1177_2055217320978511.xlsx-Supp_Table_S1-Unnamed_19

Genes (13): FCGR2B, HMGB1, BTRC, CD99L2, HLA-E, BMP4, IL1B, FADD, S100A7, CTSC, LGALS9, CD151, B2M
Column: sj-xlsx-2-mso-10.1177_2055217320978511.xlsx-Supp_Table_S1-Unnamed_20

Genes (13): SLC12A2, CD1D, IL1R1, FOXP1, FASLG, CACNA1F, CRK, IFNG, LMO1, BRAF, BAD, CTSH, HLA-F
Column: sj-xlsx-2-mso-10.1177_2055217320978511.xlsx-Supp_Table_S1-Unnamed_21

Genes (13): CACNB3, BATF, HLA-G, IFNL1, STK39, FOXP3, CD209, NCKAP1L, CRKL, GIMAP8, IL31RA, BTN2A2, DENND1B
Column: sj-xlsx-2-mso-10.1177_2055217320978511.xlsx-Supp_Table_S1-Unnamed_22

Genes (13): CXCL10, CARD11, GATA3, HFE, BAX, P2RX7, TMEM102, CD24, GLI3, CAMK4, IL12B, IL4, DLG1
Column: sj-xlsx-2-mso-10.1177_2055217320978511.xlsx-Supp_Table_S1-Unnamed_23

Genes (13): CCR7, IL6, IL12RB1, GPR183, GPAM, BCL10, CD274, DUSP22, TNFSF14, CXCL11, HPRT1, CARD11, PMAIP1
Column: sj-xlsx-2-mso-10.1177_2055217320978511.xlsx-Supp_Table_S1-Unnamed_24

Genes (13): BCL11B, CD276, CXCL12, CBFB, CD160, WNK1, PPP2R3C, IL18, HIF1A, KDELR1, HAVCR2, EMP2, IL12A
Column: sj-xlsx-2-mso-10.1177_2055217320978511.xlsx-Supp_Table_S1-Unnamed_25

Genes (13): CD226, CXCL13, CCL19, MALT1, IL12B, BCL2, IDO1, PPP3CB, WNT5A, FADD, HLA-DMB, IL18R1, CD28
Column: sj-xlsx-2-mso-10.1177_2055217320978511.xlsx-Supp_Table_S1-Unnamed_26

Genes (13): IL2, IL12RB1, BCL3, HLX, CXCL16, XCL1, CD3E, CD247, RAG1, CYRIB, IL2RA, MAP3K7, CCR2
Column: sj-xlsx-2-mso-10.1177_2055217320978511.xlsx-Supp_Table_S1-Unnamed_27

Genes (12): CXCR3, HMGB1, IL7R, XCL2, CD276, CD4, CCR6, FCGR2B, IL23A, BCL6, RC3H1, NLRP3
Column: sj-xlsx-2-mso-10.1177_2055217320978511.xlsx-Supp_Table_S1-Unnamed_28

Genes (11): JAK3, CD40LG, CD28, ICAM1, DEFA1, IL23R, PRKCZ, RC3H2, CCR7, BLM, FOXP3
Column: sj-xlsx-2-mso-10.1177_2055217320978511.xlsx-Supp_Table_S1-Unnamed_29

Genes (12): IL7R, RIPK3, CD46, CD300A, CCR9, BMP4, FZD5, DEFA1B, IL27, RSAD2, KDELR1, IFNA1
Column: sj-xlsx-2-mso-10.1177_2055217320978511.xlsx-Supp_Table_S1-Unnamed_30

Genes (12): CD1D, IL4R, LGALS13, IFNA10, CD3D, LILRB1, CD55, BRAF, SIT1, SASH3, GATA3, DOCK8
Column: sj-xlsx-2-mso-10.1177_2055217320978511.xlsx-Supp_Table_S1-Unnamed_31

Genes (12): CD2, MICA, CD6, IL6, SLC39A3, IFNA13, GNL1, CD3E, LGALS14, SLC11A1, BTLA, ECM1
Column: sj-xlsx-2-mso-10.1177_2055217320978511.xlsx-Supp_Table_S1-Unnamed_32

Genes (12): MICB, CD27, SMAD7, FADD, GZMM, BTN2A2, CD80, IRF4, CD3G, IFNA14, SLC46A2, LGALS16
Column: sj-xlsx-2-mso-10.1177_2055217320978511.xlsx-Supp_Table_S1-Unnamed_33

Genes (12): CD28, CD86, TBX21, CD4, GPR15, HFE, JAK3, IFNA16, NECTIN2, LGALS3, STAT5B, BTN3A1
Column: sj-xlsx-2-mso-10.1177_2055217320978511.xlsx-Supp_Table_S1-Unnamed_34

Genes (12): CAMK4, IFNA17, P2RX7, TGFB1, LEF1, HLA-A, LGALS9, GPR183, CEACAM1, TNFRSF1B, CD3D, CEBPB
Column: sj-xlsx-2-mso-10.1177_2055217320978511.xlsx-Supp_Table_S1-Unnamed_35

Genes (12): TNFRSF4, TNFSF4, NFKBID, PPP3CB, CARD11, LGALS9, CLC, IFNA2, HLA-B, CD3E, ICAM1, CHUK
Column: sj-xlsx-2-mso-10.1177_2055217320978511.xlsx-Supp_Table_S1-Unnamed_36

Genes (12): TNFSF14, TRAF2, CRKL, CASP3, PRF1, CD3G, ITGA4, PDCD1, LOXL3, IFNA21, CLEC4G, HLA-C
Column: sj-xlsx-2-mso-10.1177_2055217320978511.xlsx-Supp_Table_S1-Unnamed_37

Genes (11): PIP, TSC22D3, CSK, IFNA4, LY9, PTPRC, TRAF6, CASP8, ITGB7, CD4, HLA-E
Column: sj-xlsx-2-mso-10.1177_2055217320978511.xlsx-Supp_Table_S1-Unnamed_38

Genes (12): CAV1, LRCH1, IFNA5, TRPM4, CD46, HLA-F, PRELID1, ZC3H8, PVR, CORO1A, CUL1, MALT1
Column: sj-xlsx-2-mso-10.1177_2055217320978511.xlsx-Supp_Table_S1-Unnamed_39

Genes (10): CBFB, PRKCQ, CTLA4, IFNA6, HLA-G, CYLD, XCL1, CD74, MSN, RAB27A
Column: sj-xlsx-2-mso-10.1177_2055217320978511.xlsx-Supp_Table_S1-Unnamed_40

Genes (10): MTOR, RAET1E, PTCRA, MYO1G, CD80, HFE, DENND1B, IFNA7, CCDC88B, CTNNB1
Column: sj-xlsx-2-mso-10.1177_2055217320978511.xlsx-Supp_Table_S1-Unnamed_41

Genes (10): DUSP22, CTPS1, HMGB1, CCL19, RAET1G, MYB, CD83, RAG1, IFNA8, OXSR1
Column: sj-xlsx-2-mso-10.1177_2055217320978511.xlsx-Supp_Table_S1-Unnamed_42

Genes (10): NFKBID, PIK3CD, DUSP3, DLG1, HPRT1, IFNB1, CCL2, CD86, RIPK1, RAET1L
Column: sj-xlsx-2-mso-10.1177_2055217320978511.xlsx-Supp_Table_S1-Unnamed_43

Genes (9): IFNE, CCL21, HSPD1, CD8A, RIPK3, DLG5, NFKBIZ, EIF2B1, PIK3CG
Column: sj-xlsx-2-mso-10.1177_2055217320978511.xlsx-Supp_Table_S1-Unnamed_44

Genes (10): CDK6, PYCARD, CCL5, ICAM1, STX7, SLC46A2, DNAJA3, NLRP3, IFNG, EIF2B2
Column: sj-xlsx-2-mso-10.1177_2055217320978511.xlsx-Supp_Table_S1-Unnamed_45

Genes (10): TNFRSF4, RHOA, GFUS, IFNK, CHD7, EIF2B3, PRKCZ, CCND3, DOCK2, IFNA2
Column: sj-xlsx-2-mso-10.1177_2055217320978511.xlsx-Supp_Table_S1-Unnamed_46

Genes (10): DOCK8, ULBP1, EIF2B4, RIPK3, CCR2, TP53, IFNB1, PTGER4, IFNL1, CLEC4D
Column: sj-xlsx-2-mso-10.1177_2055217320978511.xlsx-Supp_Table_S1-Unnamed_47

Genes (10): EBI3, ULBP2, RARA, EIF2B5, IFNW1, CLEC4E, CCR6, RIPOR2, TSC22D3, IL12A
Column: sj-xlsx-2-mso-10.1177_2055217320978511.xlsx-Supp_Table_S1-Unnamed_48

Genes (9): ULBP3, EFNB1, CCR7, WNT5A, RC3H1, CLPTM1, ELF1, IL12B, S100A7
Column: sj-xlsx-2-mso-10.1177_2055217320978511.xlsx-Supp_Table_S1-Unnamed_49

Genes (9): XCL1, ZC3H8, IL12RB1, ELF4, ERMAP, S1PR1, CR1, CCR9, RC3H2
Column: sj-xlsx-2-mso-10.1177_2055217320978511.xlsx-Supp_Table_S1-Unnamed_50

Genes (7): RELB, CTLA4, CD151, SELENOK, EZR, IL18, EPO
Column: sj-xlsx-2-mso-10.1177_2055217320978511.xlsx-Supp_Table_S1-Unnamed_51

Genes (7): ERBB2, CD160, IL18R1, CTNNB1, RIPK2, FBXW11, SLC12A2
Column: sj-xlsx-2-mso-10.1177_2055217320978511.xlsx-Supp_Table_S1-Unnamed_52

Genes (8): RORA, CD1C, FOXP3, CYLD, SPN, IL2, FADD, IL18RAP
Column: sj-xlsx-2-mso-10.1177_2055217320978511.xlsx-Supp_Table_S1-Unnamed_53

Genes (8): FYB1, CYP26B1, IL23A, FKBP1B, RORC, CD1D, STK39, IL1B
Column: sj-xlsx-2-mso-10.1177_2055217320978511.xlsx-Supp_Table_S1-Unnamed_54

Genes (8): DLL4, IL1R1, CD2, TMEM102, FYB2, SEMA4A, FOXJ1, IL23R
Column: sj-xlsx-2-mso-10.1177_2055217320978511.xlsx-Supp_Table_S1-Unnamed_55

Genes (8): CD209, DNAJA3, SLAMF6, IL20RB, FOXP3, IL27, TNFRSF14, FYN
Column: sj-xlsx-2-mso-10.1177_2055217320978511.xlsx-Supp_Table_S1-Unnamed_56

Genes (8): CD24, DOCK2, GATA3, IL23A, TNFSF14, IL4R, FYN, SMAD7
Column: sj-xlsx-2-mso-10.1177_2055217320978511.xlsx-Supp_Table_S1-Unnamed_57

Genes (8): IL23R, GBP1, CD27, SOCS5, DROSHA, WNK1, IL6, GLMN
Column: sj-xlsx-2-mso-10.1177_2055217320978511.xlsx-Supp_Table_S1-Unnamed_58

Genes (8): WNT5A, GNRH1, SPN, DTX1, GRAP2, IL31RA, CD274, IRF4
Column: sj-xlsx-2-mso-10.1177_2055217320978511.xlsx-Supp_Table_S1-Unnamed_59

Genes (8): HHLA2, XCL1, GPAM, IL4, CD276, STAT3, ITGAL, DUSP10
Column: sj-xlsx-2-mso-10.1177_2055217320978511.xlsx-Supp_Table_S1-Unnamed_60

Genes (8): IL6, GPNMB, EGR1, XCL2, CD28, STAT6, HLA-DPA1, JAK3
Column: sj-xlsx-2-mso-10.1177_2055217320978511.xlsx-Supp_Table_S1-Unnamed_61

Genes (8): IL7R, TBX21, EGR3, CD300A, HLA-DPB1, LCP1, HAVCR2, ZAP70
Column: sj-xlsx-2-mso-10.1177_2055217320978511.xlsx-Supp_Table_S1-Unnamed_62

Genes (7): HLA-DQA1, EOMES, TNFSF4, CD3D, JAG1, HES1, LEF1
Column: sj-xlsx-2-mso-10.1177_2055217320978511.xlsx-Supp_Table_S1-Unnamed_63

Genes (7): HLA-DQA2, LGALS3, CD3E, KDELR1, ERBB2, TSC1, HHLA2
Column: sj-xlsx-2-mso-10.1177_2055217320978511.xlsx-Supp_Table_S1-Unnamed_64

Genes (7): FADD, HLA-DMB, ZBTB7B, LILRB1, CD3G, LGALS9, HLA-DQB1
Column: sj-xlsx-2-mso-10.1177_2055217320978511.xlsx-Supp_Table_S1-Unnamed_65

Genes (7): HLA-DQB2, HLA-DPA1, ZC3H12A, CD4, LILRB1, MALT1, FANCA
Column: sj-xlsx-2-mso-10.1177_2055217320978511.xlsx-Supp_Table_S1-Unnamed_66

Genes (7): HLA-DPB1, CD40LG, ZFPM1, LOXL3, MAP3K7, FANCD2, HLA-DRA
Column: sj-xlsx-2-mso-10.1177_2055217320978511.xlsx-Supp_Table_S1-Unnamed_67

Genes (6): HLA-DRB1, FCER1G, CD44, MICA, HLA-E, LY9
Column: sj-xlsx-2-mso-10.1177_2055217320978511.xlsx-Supp_Table_S1-Unnamed_68

Genes (6): FOXJ1, MICB, HLA-G, CD46, HLA-DRB3, MALT1
Column: sj-xlsx-2-mso-10.1177_2055217320978511.xlsx-Supp_Table_S1-Unnamed_69

Genes (5): CD47, HMGB1, HLA-DRB4, FOXN1, MYO1G
Column: sj-xlsx-2-mso-10.1177_2055217320978511.xlsx-Supp_Table_S1-Unnamed_70

Genes (6): HLA-DRB5, NECTIN2, MTOR, ICOSLG, CD5, FOXP1
Column: sj-xlsx-2-mso-10.1177_2055217320978511.xlsx-Supp_Table_S1-Unnamed_71

Genes (6): MYB, HRAS, IDO1, NLRP3, FOXP3, CD55
Column: sj-xlsx-2-mso-10.1177_2055217320978511.xlsx-Supp_Table_S1-Unnamed_72

Genes (6): CD6, ICOSLG, NFKBID, P2RX7, IGF1, FUT7
Column: sj-xlsx-2-mso-10.1177_2055217320978511.xlsx-Supp_Table_S1-Unnamed_73

Genes (6): PPP3CB, IGF2, NFKBIZ, FZD5, IKBKB, CD7
Column: sj-xlsx-2-mso-10.1177_2055217320978511.xlsx-Supp_Table_S1-Unnamed_74

Genes (6): FZD7, CD74, PRF1, NLRP3, IKBKG, IGFBP2
Column: sj-xlsx-2-mso-10.1177_2055217320978511.xlsx-Supp_Table_S1-Unnamed_75

Genes (5): PRKCZ, CD80, IHH, FZD8, INPP5D
Column: sj-xlsx-2-mso-10.1177_2055217320978511.xlsx-Supp_Table_S1-Unnamed_76

Genes (6): ITK, PSEN1, IL10, CD83, GATA3, PTPRC
Column: sj-xlsx-2-mso-10.1177_2055217320978511.xlsx-Supp_Table_S1-Unnamed_77

Genes (6): CD86, KCNN4, IL12B, PTGER4, GLI2, PVR
Column: sj-xlsx-2-mso-10.1177_2055217320978511.xlsx-Supp_Table_S1-Unnamed_78

Genes (5): CD8A, IL12RB1, GLI3, RAB27A, LAT
Column: sj-xlsx-2-mso-10.1177_2055217320978511.xlsx-Supp_Table_S1-Unnamed_79

Genes (6): IL15, RARA, LCK, RAET1E, GPR18, CD8B
Column: sj-xlsx-2-mso-10.1177_2055217320978511.xlsx-Supp_Table_S1-Unnamed_80

Genes (6): RAET1G, IL18, CDC42, LCP2, GPR183, RC3H1
Column: sj-xlsx-2-mso-10.1177_2055217320978511.xlsx-Supp_Table_S1-Unnamed_81

Genes (6): RAET1L, IL1B, CDH26, HLA-DOA, RC3H2, LGALS3
Column: sj-xlsx-2-mso-10.1177_2055217320978511.xlsx-Supp_Table_S1-Unnamed_82

Genes (6): CDK6, HLA-G, RFTN1, IL2, LILRB4, RELB
Column: sj-xlsx-2-mso-10.1177_2055217320978511.xlsx-Supp_Table_S1-Unnamed_83

Genes (6): IL20RB, CEACAM1, HLX, RIPK2, LIME1, RIPK3
Column: sj-xlsx-2-mso-10.1177_2055217320978511.xlsx-Supp_Table_S1-Unnamed_84

Genes (6): RSAD2, HMGB1, MALT1, CEBPB, IL21, RORA
Column: sj-xlsx-2-mso-10.1177_2055217320978511.xlsx-Supp_Table_S1-Unnamed_85

Genes (6): RORC, CGAS, IL23A, IFNA2, SASH3, MAP3K7
Column: sj-xlsx-2-mso-10.1177_2055217320978511.xlsx-Supp_Table_S1-Unnamed_86

Genes (6): SCART1, MAPK1, IL23R, CHD7, SEMA4A, IFNB1
Column: sj-xlsx-2-mso-10.1177_2055217320978511.xlsx-Supp_Table_S1-Unnamed_87

Genes (6): IL27, CLC, SLAMF6, SLC11A1, MOG, IFNG
Column: sj-xlsx-2-mso-10.1177_2055217320978511.xlsx-Supp_Table_S1-Unnamed_88

Genes (6): IL2RA, SMAD7, IFNL1, SLC11A1, CLEC4A, NCK1
Column: sj-xlsx-2-mso-10.1177_2055217320978511.xlsx-Supp_Table_S1-Unnamed_89

Genes (6): SMAD7, IHH, STX7, IL4, CLEC4D, NECTIN2
Column: sj-xlsx-2-mso-10.1177_2055217320978511.xlsx-Supp_Table_S1-Unnamed_90

Genes (6): IL6, SOCS5, CLEC4E, NFKB1, TBX21, IL12B
Column: sj-xlsx-2-mso-10.1177_2055217320978511.xlsx-Supp_Table_S1-Unnamed_91

Genes (6): SPN, CLEC4G, IL6R, NFKBID, TNFRSF1B, IL12RB1
Column: sj-xlsx-2-mso-10.1177_2055217320978511.xlsx-Supp_Table_S1-Unnamed_92

Genes (6): STAT3, CLEC7A, TNFSF4, IL15, NFKBIZ, IL6ST
Column: sj-xlsx-2-mso-10.1177_2055217320978511.xlsx-Supp_Table_S1-Unnamed_93

Genes (5): STAT6, TRAF2, PAG1, IRF1, IL18
Column: sj-xlsx-2-mso-10.1177_2055217320978511.xlsx-Supp_Table_S1-Unnamed_94

Genes (6): PAK1, TRAF6, IL18R1, TBX21, CLPTM1, ITCH
Column: sj-xlsx-2-mso-10.1177_2055217320978511.xlsx-Supp_Table_S1-Unnamed_95

Genes (6): IL36R, CORO1A, TNFSF18, PAK2, TREX1, JAK3
Column: sj-xlsx-2-mso-10.1177_2055217320978511.xlsx-Supp_Table_S1-Unnamed_96

Genes (6): PAK3, TRPM4, TNFSF4, IL2, CR1, LEP
Column: sj-xlsx-2-mso-10.1177_2055217320978511.xlsx-Supp_Table_S1-Unnamed_97

Genes (6): PAWR, CSK, GFUS, TSC1, IL23A, LGALS3
Column: sj-xlsx-2-mso-10.1177_2055217320978511.xlsx-Supp_Table_S1-Unnamed_98

Genes (6): LGALS9, PDE4B, CTLA4, ZBTB7B, ULBP1, IL23R
Column: sj-xlsx-2-mso-10.1177_2055217320978511.xlsx-Supp_Table_S1-Unnamed_99

Genes (6): ULBP2, ZC3H12A, CTNNB1, LILRB1, IL27, PDE4D
Column: sj-xlsx-2-mso-10.1177_2055217320978511.xlsx-Supp_Table_S1-Unnamed_100

Genes (6): CTPS1, ULBP3, IL2RA, LILRB2, ZFPM1, PDPK1
Column: sj-xlsx-2-mso-10.1177_2055217320978511.xlsx-Supp_Table_S1-Unnamed_101

Genes (5): CXADR, WAS, LMO1, IL4, PHPT1
Column: sj-xlsx-2-mso-10.1177_2055217320978511.xlsx-Supp_Table_S1-Unnamed_102

Genes (5): XCL1, LRRC32, PIK3CA, CYLD, IL4R
Column: sj-xlsx-2-mso-10.1177_2055217320978511.xlsx-Supp_Table_S1-Unnamed_103

Genes (5): PIK3CB, IL6, ZBTB1, MAD1L1, CYP26B1
Column: sj-xlsx-2-mso-10.1177_2055217320978511.xlsx-Supp_Table_S1-Unnamed_104

Genes (5): PIK3CD, DDOST, IL7, ZP3, MALT1
Column: sj-xlsx-2-mso-10.1177_2055217320978511.xlsx-Supp_Table_S1-Unnamed_105

Genes (13): RBM38, JUND, CTBP1, CHST12, MMUT, DDT, H2AX, NOG, RUNX3, PRKAR1B, CTSD, TSPAN7, TBXA2R
Column: sj-xlsx-2-mso-10.1177_2055217320978511.xlsx-Supp_Table_S5-Unnamed_3

Paper: PMC7731718
